Paper: PMC3417754
Source: Rummagene, which extracts columns of genes from supplementary tables. Genes are given as human symbols even where the study used another organism, and not in the table's order.

Column: v1.xml-Table_6-Atom
Genes (5): C3 C6 C2 C5 C4A
